Paper: PMC10641589
Gene lists read by software from the paper's tables and supplementary files (Rummagene). Names were converted to human gene symbols, whatever the organism studied; row order is not kept.

Column: JCB_202111151_TableS2.xlsx-Table_S2-Table_S2_Genes_with_ANI-induced_p38_MAPK-dependent_changes
Genes (453): ESRRG LTBR APBB2 HMGN5 LMLN TSC22D1 TMEM217 IL33 HBEGF HIBCH MAML2 CCDC163 ZNF136 PCGF2 GPR156 PTGS2 SH3TC2 ENC1 NAPEPLD SPRY1 ZNF710 XKR8 ABHD5 SLC30A1 BNC2 GEM COPS9 TOB1 SKIDA1 RNF223 NAIP SMAD7 DGKE TXNIP MID1 NEDD9 PTPRR ARTN NID2 SP4 BBS9 SIK1 AREG DUSP4 MCOLN2 MANSC1 SPICE1 PTGR3 CLDN1 PLK3 PXYLP1 TNIK CASP9 ZC3H12D ATP8A1 MEX3A RXYLT1 DUSP6 FRS3 AVPI1 EDN1 TTPA SLC45A4 DTWD2 RINL XDH ARL4A NLGN2 SMPDL3B KLF10 MIDN TBCK ACTR3C PARP12 CFAP44 AKIRIN2 RAB3A BTN2A2 BMPR1B ZNF568 TRAM2 FAM234B TSC22D2 HMGCS1 HSPB8 ARL6IP5 SLC12A6 VPS13C CRYBG3 SYTL2 NKX3-1 NBPF4 CLK1 SNX30 ENDOD1 MEF2D FN3K PIK3CB CSRNP1 NR4A1 ATRN PIPOX STK17A SLC6A19 SOCS3 FREM2 ARHGAP18 GORASP1 WDR91 TMTC2 DUSP2 GDF15 CCDC25 DHRS1 ISG20 STARD4 SLC6A14 LRRC37A2 BMP2 CRYBG2 CITED2 DIO2 DUS4L SERPINE1 ZSWIM6 CXCL8 ZNF329 USP53 LOC102724428 ZC3H11D PMEL NUP62CL SLCO2A1 LATS2 FOXL1 DPYSL3 NR6A1 SPINT1 FSTL3 EYA3 TOB2 SIRAL2 HIC2 MAPK15 EPHA2 PNPLA1 USP36 SERTAD1 CACNA1A RELT WARS1 MCEE NEIL3 LIAS RAB11FIP2 SMCR8 FEM1C CKMT1A TBX3 SLC1A1 DCN ZNF546 ARL6 OSGEPL1 C11orf71 BTBD3 DISP2 FAM217B FAM227B HS1BP3 SGSH ATXN7L1 LHFPL5 ZNF275 IL7R KLHL30 TM4SF1 SDC4 RFXAP TULP4 ECHDC2 CEP162 NFATC2 CPT1C SIMC1 PHF21A HOMER1 DNAJB2 CTIF SOCS6 NTS KCNJ12 LEMD3 FKBP7 S1PR5 CD274 SKIL SLC35G1 ZFTA GPANK1 PTP4A1 HMGA2 KLF9 CRPPA ADAMTS5 DDHD1 MOB3B NUAK2 HES4 NR4A3 MYOM3 ZFP36L1 LIF MYADM FOSL1 MAFF TFPT PHLDA2 ATF3 DUSP8 H4C14 ZC2HC1C TMEM168 PMAIP1 MGMT FABP3 AKAP12 HOXA13 AFAP1 ANKRD13D ETS2 LGR4 GPRIN3 DNAJC2 KRT17 BTG2 ZNF367 FAM53C BCAR3 THBS1 NFIA CSRP1 PADI1 FAM156B GPR3 LRRC20 ZNF436 EREG ATXN7L2 RASD1 CNOT3 HAS2 ZFP36L2 INSIG2 LHX6 IL1A MARCOL DUSP16 CCN1 MISO1 HEBP1 GRIN2D ANKRD37 SPATA31H1 LAMTOR4 ALOX5 TAFAZZIN DKK1 SNX10 RAPGEF2 PCYOX1L TAGLN PNMA2 CCDC88C RBM48 ADAM22 PTPRH ZNF618 MAPT SGK1 ERG MAP1LC3B PKIA ACSL5 TIAL1 GM2A GULP1 ARHGEF26 ATG12 ZFAND1 TMEM234 MLLT3 CMTM8 MAGIX BHLHE40 FST PLEKHH1 ZNF181 XPNPEP3 ODC1 IL11 CCDC88B PARP10 NHS MTERF2 JCAD KLF5 TYSND1 UVRAG SEMA7A ID3 KIAA1549 SPRY4 MPZL2 ARL5B CCDC200 ZSWIM4 COL6A1 SLC11A1 GALNT7 RASA2 HIC1 ERRFI1 MPND MYPN GNPDA1 DUSP10 DNAJB1 CT83 DMBT1 ARC ZFAND2B PTPRE EXTL2 RAB40B EFNA5 MPPE1 ALKBH2 ANTXR2 PCOLCE ZNF792 RND3 TNFAIP3 NRL LOC124900467 PACC1 SRCIN1 PIP5K1A STOX2 NPTX1 SEMA4B TMEM182 TEDC2 KLF6 PPP3CA ARID5A SLC38A2 ARSK DUSP5 PIERCE1 C3orf18 SERTAD3 SNAI2 STMP1 PPIP5K1 JOSD1 ZNF362 CXCR4 BTN3A2 NAB2 RAB20 SLC2A3 CDKN1A MAFK BICD1 CYTH1 RSPO3 ZC3H12C CREM MBD5 RPL3L MAPK14 PRMT2IP ZNF589 C1orf116 ARG2 SH2B2 CCN2 BMP8A HCN3 CCRL2 PTCH1 FOSL2 FAM111A SLC2A13 SLC37A2 ZNF74 NDRG4 ALX1 CCDC61 IL6 MN1 IER2 HACE1 MNX1 TSEN2 ZNF331 TICAM1 UBE2L6 SAMTOR GABARAPL1 AMER1 PPP1R15A ABL2 TAMM41 CCNJL FOS TENT5A LIMS2 CCDC78 CREB5 AEN CDKN1C STYXL1 LDHD SLC25A14 CHN2 SIPA1L3 GCA HDAC4 PLAUR ZC3H6 PLA2G12A NR4A2 ASPNAT POP5 ZBED3 IL20 FLOT2 ATF7IP2 STC1 SULT1A2 ZFP36 SLC27A1 USP45 ANO4 MTCL2 UNC80 CDK18 EXPH5 DACT1 RILPL1 ASTN2

Column: JCB_202111151_TableS2.xlsx-Table_S2-Unnamed_1
Genes (450): SPATA31H1 PIK3CB SP4 ENDOD1 USP36 MBD5 SIRAL2 LIMS2 TMTC2 SULT1A2 ZFP36L2 ZFAND2B ABL2 MYOM3 ARL5B HIC2 SNAI2 GORASP1 FKBP7 DTWD2 RPL3L CASP9 ARTN ANTXR2 NAPEPLD SLCO2A1 TBCK ABHD5 EREG ENC1 TULP4 APBB2 PPP3CA FRS3 ANO4 NUAK2 PTCH1 SLC1A1 CFAP44 FSTL3 RAB40B SIMC1 XKR8 TAMM41 STC1 ZFAND1 SLC2A3 BMPR1B MPPE1 FABP3 SLC6A19 SMAD7 ZBED3 KCNJ12 FEM1C TMEM182 ARID5A CDK18 VPS13C CRPPA KLHL30 SIPA1L3 GABARAPL1 SH3TC2 ACTR3C PARP10 HMGA2 SLC25A14 LGR4 RBM48 PCOLCE CHN2 STARD4 PTPRR HMGN5 IL11 ADAMTS5 ZNF331 IL1A GPANK1 CITED2 C11orf71 MISO1 SRCIN1 MAML2 SH2B2 HSPB8 RXYLT1 SERTAD3 MIDN DCN IL6 PPP1R15A HS1BP3 NFATC2 TNIK KLF5 EXTL2 CACNA1A STMP1 MAFF ZFP36 PTPRE ZNF568 RNF223 ZC3H12C DUS4L GULP1 RASA2 IL7R HAS2 PIERCE1 IL20 RSPO3 LAMTOR4 ZFP36L1 MAPT NPTX1 ZC3H12D TSEN2 POP5 ZC3H11D FAM227B TSC22D1 ALOX5 ATF7IP2 USP45 MPZL2 TNFAIP3 ERG DIO2 SLC45A4 CREM DHRS1 ETS2 SERTAD1 CDKN1C ATXN7L1 ZSWIM6 CXCL8 TICAM1 HDAC4 EFNA5 NRL CSRP1 MEF2D XDH MNX1 MAGIX CPT1C SMCR8 EXPH5 PPIP5K1 GNPDA1 MYPN LTBR ATRN ALKBH2 ARHGAP18 TXNIP COPS9 MCEE NUP62CL DISP2 CCN2 CTIF ID3 KLF6 AVPI1 UBE2L6 CRYBG2 CSRNP1 LIAS PLK3 SOD2 KLF9 FOS TMEM234 FOXL1 GEM HACE1 TIAL1 PNMA2 ZNF436 IER2 LRRC37A2 NR6A1 FAM111A PTPRH BHLHE40 NAIP RAB3A ZNF136 DNAJC2 FOSL1 CCDC163 BTG2 SERPINE1 FREM2 KIAA1549 COL6A1 HCN3 SPICE1 TBX3 BTN2A2 PTGR3 SMPDL3B ZNF362 RFXAP GALNT7 ODC1 AKIRIN2 PMAIP1 ZNF792 DUSP8 PHLDA2 CCDC88C NBPF4 PNPLA1 PCGF2 PCYOX1L STYXL1 PRMT2IP SDC4 NTS CEP162 CKMT1A MOB3B CNOT3 FAM234B TYSND1 MPND WDR91 DUSP2 HIC1 WARS1 XPNPEP3 BTN3A2 NHS ISG20 MANSC1 MGMT ATP8A1 TSC22D2 JCAD ARHGEF26 ACSL5 INSIG2 LHX6 CYTH1 CT83 TMEM217 HBEGF AFAP1 CREB5 ANKRD13D ARG2 C3orf18 ADAM22 TOB1 EDN1 FAM156B LIF PMEL ZNF589 SNX30 SOCS3 GPRIN3 ZFTA S1PR5 CCDC25 MTCL2 PKIA PTGS2 RAB11FIP2 TM4SF1 DACT1 HEBP1 ZNF710 SKIDA1 RAB20 UNC80 RAPGEF2 LDHD ASPNAT LRRC20 SLC6A14 PHF21A FN3K BBS9 CXCR4 TMEM168 ARL6IP5 RINL RILPL1 HOMER1 TEDC2 DUSP5 BCAR3 MID1 SGK1 CLDN1 SPINT1 DMBT1 SEMA7A ZC3H6 SLC37A2 ARL6 MAPK14 HIBCH SNX10 NR4A3 LHFPL5 GPR3 DKK1 UVRAG SLC30A1 TOB2 ATG12 CCRL2 HES4 SAMTOR AEN BNC2 CCDC61 CCN1 STOX2 ZC2HC1C FLOT2 NEDD9 MN1 LEMD3 IL33 ASTN2 ZNF618 ANKRD37 SLC35G1 AREG FOSL2 ZNF367 ERRFI1 NR4A1 ALX1 TENT5A TRAM2 NDRG4 NKX3-1 PLAUR ARL4A PIPOX BICD1 CCDC200 SPRY4 SYTL2 DUSP6 SEMA4B DUSP10 TFPT PADI1 HOXA13 TTPA TAGLN SPRY1 SIK1 HMGCS1 MLLT3 NEIL3 ZNF546 DDHD1 AMER1 KRT17 DGKE SLC27A1 SLC2A13 FAM217B EPHA2 USP53 PIP5K1A GRIN2D BMP2 NID2 PLA2G12A CLK1 GCA SLC11A1 GDF15 GM2A MAPK15 ATXN7L2 ARC C1orf116 LMLN SKIL FAM53C KLF10 SLC12A6 CCNJL NFIA ATF3 MAP1LC3B PXYLP1 MTERF2 ZNF275 DPYSL3 BTBD3 SGSH NR4A2 JOSD1 ZNF181 CCDC78 H4C14 ECHDC2 SLC38A2 MAFK MEX3A PTP4A1 NAB2 NLGN2 SOCS6 LATS2 STK17A AKAP12 CDKN1A DNAJB1 ARSK PLEKHH1 DUSP4 THBS1 OSGEPL1 FST GPR156 PACC1 ZSWIM4 ZNF74 PARP12 RND3 MYADM EYA3 DUSP16 CCDC88B MCOLN2 CRYBG3 RASD1 CMTM8 ESRRG RELT CD274 BMP8A DNAJB2 ZNF329

Column: JCB_202111151_TableS3.xlsx-Table_S3-Table_S3_Genes_with_ANI-induced_p38_MAPK-dependent_changes_in_both_mRNA_level_and_splicing_efficiency; JCB_202111151_TableS3.xlsx-Table_S3-Unnamed_1
Genes (32): LIF CXCL8 RNF223 IL33 ERRFI1 TNFAIP3 NR4A3 USP36 SOCS3 IL6 EDN1 PTGS2 ATF3 CCN2 SEMA7A IL1A DUSP5 FAM53C DUSP2 NR4A1 MIDN SGK1 FOS ZNF792 CCN1 RND3 AREG ZFP36 CREM NR4A2 FOSL1 KLF9
